Source: Rummagene, which extracts columns of genes from supplementary tables. Genes are given as human symbols even where the study used another organism, and not in the table's order.

Genes (27): ADCY5, BRAF, CACNG3, CLDN7, EIF4E2, ERBB2, GALR2, IL20RA, ITGB6, LIF, NAGA, NDUFB1, NDUFS2, NDUFV1, NEDD4, OR8D2, ORC5, PIK3CG, PIK3R3, POLR1A, PTEN, RAB11FIP2, SEMA4G, SRSF4, UQCRB, WNT3A, WNT8B
Column: bt-30-1-98-supple2.xlsx-KEGG_pathways-Unnamed_121

Genes (28): ARAF, CLDN4, CXCR5, DOCK1, ERBB3, FGFR2, GH2, H2BC14, HDAC1, IL2, IRS4, MAP2K2, MKNK2, MYH7B, NAGLU, NCR3, NDUFB2, NDUFB4, NDUFB8, OPRD1, OR4C16, POLR2J3, POLR3B, PPP3CB, SLC9A1, SRSF3, TRIM32, WNT2
Column: bt-30-1-98-supple2.xlsx-KEGG_pathways-Unnamed_122

Genes (27): CCL27, CD244, CHRNA7, COX6A2, DIAPH3, FES, FGF18, FZR1, GUCY1B1, H2BC15, HCLS1, HDAC2, IL6R, ITGB7, ITPR1, KDR, LIFR, MECOM, NDUFS3, NDUFS6, NTRK1, OPRK1, OR4C11, PTPRM, SNRPD1, TRIP10, WNT3
Column: bt-30-1-98-supple2.xlsx-KEGG_pathways-Unnamed_123

Genes (26): CCNH, CDK4, CLDN3, CREB5, GABRA5, GUCA1C, IL18R1, ITGAV, KIT, NDUFA10, NDUFB5, NDUFB9, NOS2, NOS3, PIK3R1, PIK3R3, PKLR, PPP1R3B, PPP3CA, PPP3CB, STK4, THOC2, TRIP12, VAV1, WAS, WNT5A
Column: bt-30-1-98-supple2.xlsx-KEGG_pathways-Unnamed_124

Genes (26): AMOTL1, BAX, CACNA1D, CCNB3, CDK5, COX6A1, CRLF2, FGFR4, GABRA6, GUCY2C, ITGA6, ITGB1, ITPR2, NDUFS5, OR1E1, PARK7, PIK3R2, PIK3R3, PPP3CA, PREX1, SNRPC, STK3, TNFSF4, UBE2F, WASF1, WNT6
Column: bt-30-1-98-supple2.xlsx-KEGG_pathways-Unnamed_125

Genes (26): AKT3, ANAPC13, AVPR2, CALML6, CD40LG, CLDN14, CNTN2, CTNNB1, CYC1, ENTPD4, GIT2, GRIN2C, IFNK, ITGB3, MAP2K1, MAPK8IP1, NDUFAB1, NDUFS2, OR1E2, PIK3CA, PPIE, RGS3, RHOA, SOCS4, TNFRSF4, UQCRH
Column: bt-30-1-98-supple2.xlsx-KEGG_pathways-Unnamed_126

Genes (26): CACNA1E, CD40, CD40LG, CLDN9, CX3CR1, CXCR4, DNM1, FBXO2, FGFR2, FYN, GABRA3, GPR37, MOS, NDUFB4, NTRK3, OR1D4, PIK3CA, PIK3CB, PIKFYVE, PKM, PPP2CB, PSEN2, SPRY2, SRSF2, UQCRFS1, VAV2
Column: bt-30-1-98-supple2.xlsx-KEGG_pathways-Unnamed_127

Genes (25): CCL3L3, CNTNAP1, CXCR2, EPHA6, FAS, FGFR3, FZD3, GABRA4, GRIN2D, GSK3B, GUCY1A1, HERC4, IL6ST, ITGB4, NDUFS3, OR1D5, PIK3CB, PPP2CA, PPP2R2C, RAP1A, SLC6A3, SNRPB, SPP1, SRSF1, UQCRC2
Column: bt-30-1-98-supple2.xlsx-KEGG_pathways-Unnamed_128

Genes (22): AVPR1A, CD40, CHRM5, COL1A1, CTNNA3, GUK1, H2AC13, ITGB5, KIT, LDLRAP1, LRRK2, MAPT, NDUFB5, NTN3, OR1A1, PDGFRB, PIK3CD, PPP2R1A, PSEN1, SPRY1, UQCRC1, WWP2
Column: bt-30-1-98-supple2.xlsx-KEGG_pathways-Unnamed_129

Genes (22): CACNA1B, CHP1, COL1A2, CXCR1, CYC1, DOCK1, EDA, EPB41L2, GABRA1, GLG1, GUCY2F, H3C13, IL7, NDUFA9, OR5F1, RAP1B, RB1, RET, SHC2, SIN3A, TBL1X, UBE2C
Column: bt-30-1-98-supple2.xlsx-KEGG_pathways-Unnamed_130

Genes (22): ADK, AVPR1B, CASP3, CCL28, CCR5, CDC26, CDH15, COX11, CXCL14, EPB41L1, FASLG, G6PC1, H2AC18, ITGB6, NDUFA7, NDUFB3, NOS2, OR5AP2, PPP2R1B, PPP3CB, STAM2, TLN2
Column: bt-30-1-98-supple2.xlsx-KEGG_pathways-Unnamed_131

Genes (22): CACNA1C, CLDN14, COX15, EPB41, FGFR3, FYN, GABRA2, GHR, H2AC17, HERC3, IL1A, ITPA, NDUFA8, NDUFB1, OR10H4, PDGFC, PIP5K1A, PPP3CA, PRKCD, PRKCZ, ROCK2, SREBF1
Column: bt-30-1-98-supple2.xlsx-KEGG_pathways-Unnamed_132

Genes (21): BIRC6, CACNA1H, DLG4, EDAR, HCK, HRH2, IFNL3, IRS1, ITGB7, NKD1, NLGN4X, NOS1, OR8D1, PARD3, PIAS2, PIK3CG, POLR1C, PSD3, SNRPD1, UQCR11, VCL
Column: bt-30-1-98-supple2.xlsx-KEGG_pathways-Unnamed_133

Genes (20): ASAP3, CACNA1G, CLDN9, CXCL8, ERCC8, FGFR1, FZD10, H2AC4, IFNL1, IL24, MYLK2, NDUFA6, OR4C46, PIK3CG, PIP5K1B, PTGDR, SHC3, TBPL2, URAD, VAV3
Column: bt-30-1-98-supple2.xlsx-KEGG_pathways-Unnamed_134

Genes (19): CACNA1F, CACNA1I, CNTF, FGF14, FZD5, GABBR1, H2AC6, HSPA6, IRS4, ITGAV, MID1, NDUFB2, NDUFV3, OR4C6, PIK3R1, POLE4, RAC2, SOCS4, VEGFA
Column: bt-30-1-98-supple2.xlsx-KEGG_pathways-Unnamed_135

Genes (18): ADRA1D, ATF4, CACNA1S, CLCA2, CNTFR, COX6B2, EP300, FGF17, H2AC16, ITGB1, NKD2, PIK3CA, PIK3R1, RAB5C, RRM1, SH2D1A, VEGFC, WASL
Column: bt-30-1-98-supple2.xlsx-KEGG_pathways-Unnamed_136

Genes (17): ADCY4, ADRA1B, COX4I2, DAB2, FGF16, H2AC14, ITGAX, ITGB8, ITPR1, OR4S2, PIK3CB, PIK3R2, POLR3D, RASGRP2, TAB1, TCF7L1, TNFSF13B
Column: bt-30-1-98-supple2.xlsx-KEGG_pathways-Unnamed_137

Genes (18): ADRA1A, CALML6, CHP1, FGF10, FOS, H2BC1, IL1B, MAP2K1, NDUFA10, OR6B2, PDGFC, PIM1, RRM2, RUVBL1, SMURF2, TNNC1, VAV2, VEGFB
Column: bt-30-1-98-supple2.xlsx-KEGG_pathways-Unnamed_138

Genes (16): ADCY4, CUL2, GHR, H2AC15, HRAS, IFNL2, ITGB2, NDUFAB1, NT5C3A, OR5D18, PLCD4, PPARD, PXN, SNCA, TAOK2, VEGFA
Column: bt-30-1-98-supple2.xlsx-KEGG_pathways-Unnamed_139

Genes (15): CCR3, CHMP3, FGF20, FSHB, GRB2, MAPT, NDUFA9, OR5L1, P2RX2, PAK5, PDE8B, PIK3CD, PPP3CB, RPS6KA6, VEGFC
Column: bt-30-1-98-supple2.xlsx-KEGG_pathways-Unnamed_140

Genes (15): CCND1, CCR4, FGF11, ITPKA, LIF, LPAR3, NDUFA7, NDUFB10, OR5D14, PFN4, POLR3GL, PPP3R2, TP53, VEGFB, VPS37A
Column: bt-30-1-98-supple2.xlsx-KEGG_pathways-Unnamed_141

Genes (15): ADORA2A, CACNG8, CCR9, CXCR6, EGFR, FGF12, GH1, GHRHR, GNA12, NDUFA8, NDUFS8, NT5E, OR8U1, PDGFA, PPP3CA
Column: bt-30-1-98-supple2.xlsx-KEGG_pathways-Unnamed_142

Genes (15): BCL2, CCR5, DNAH3, GH2, IL2RG, ITPKB, NDUFC1, NGFR, NPR2, OR6C6, PDGFC, PPP2R5A, PPP5C, PTAFR, WNT10A
Column: bt-30-1-98-supple2.xlsx-KEGG_pathways-Unnamed_143

Genes (15): EGFR, FGF13, GHSR, IFNW1, IL22RA2, NDUFC2, NPR1, OR4B1, PDGFB, PPP2R5E, PPP3CC, PRKCZ, UQCR11, VCL, VPS37B
Column: bt-30-1-98-supple2.xlsx-KEGG_pathways-Unnamed_144

Genes (15): ADORA2B, CACNG6, CCR6, GNA13, IL2RB, LIFR, MLNR, NDUFA6, NDUFS1, OR4X2, PDE10A, PDGFA, PDGFRA, PPP2R5D, WNT4
Column: bt-30-1-98-supple2.xlsx-KEGG_pathways-Unnamed_145

Genes (15): ACVRL1, ARHGAP5, CBLB, CCR7, CHRM1, ENTPD6, ITPR1, LHB, NDUFV2, NDUFV3, OR8D4, PPP2R5C, PPP3R1, SMAD3, TSLP
Column: bt-30-1-98-supple2.xlsx-KEGG_pathways-Unnamed_146

Genes (15): BCAR1, CACNG7, CBL, CCR8, CHRM2, COX6B2, ENTPD2, ETS1, FSHR, IL4, ITPR2, NDUFB6, OR4X1, PDGFB, PPP2R5B
Column: bt-30-1-98-supple2.xlsx-KEGG_pathways-Unnamed_147

Genes (15): CCL4L2, COX4I2, CYFIP1, ENTPD5, FZD2, GNAL, GRB2, HTR4, IL4R, LHCGR, MAP2K4, NDUFS4, PAK1, PSD, SMAD4
Column: bt-30-1-98-supple2.xlsx-KEGG_pathways-Unnamed_148

Genes (15): ACVR2B, ATF2, CHRM4, ENTPD3, GH1, GPX1, MAPK3, NDUFB7, NEDD4, OR6C65, SFRP5, SMAD2, SPHK2, SPRY3, VEGFD
Column: bt-30-1-98-supple2.xlsx-KEGG_pathways-Unnamed_149

Genes (15): CHRM3, CRK, CXCL16, EGF, GH2, HTR5A, IL5, NDUFV1, NUDT5, OR6C68, PDGFRA, PDGFRB, RUNX1, SFRP4, TBP
Column: bt-30-1-98-supple2.xlsx-KEGG_pathways-Unnamed_150

Genes (15): ACVR2A, ADORA3, AP2S1, CHP1, CRKL, ENTPD1, HTR6, IKBKG, ITGB8, JMJD7-PLA2G4B, NDUFB8, OR8B4, PARD6G, PIK3CG, RAC1
Column: bt-30-1-98-supple2.xlsx-KEGG_pathways-Unnamed_151

Genes (14): ACVR1B, AP2M1, CCND2, GRIN3A, HRAS, HTR7, MAP4K3, NDUFS6, OR52E2, PFAS, RDX, SH3KBP1, SOCS7, SOS1
Column: bt-30-1-98-supple2.xlsx-KEGG_pathways-Unnamed_152

Genes (14): ACVR1, ARFGAP2, CDC42, CREB3L2, HRH1, HTR2A, IL5RA, MAPK1, NDUFB9, NT5C1B, OR52J3, PLA2G6, PXN, WNT1
Column: bt-30-1-98-supple2.xlsx-KEGG_pathways-Unnamed_153

Genes (13): ACTN2, APRT, CYFIP2, GRIN3B, HTR2C, IKBKG, NDUFS5, NDUFS8, OR5D16, PIK3R1, PLA2G2E, RUNX1T1, VEGFD
Column: bt-30-1-98-supple2.xlsx-KEGG_pathways-Unnamed_154

Genes (14): CCND3, HRAS, HTR2B, IL6, MAS1, NDUFB10, NDUFS2, OR4K1, PAK5, PLA2G10, PRPS1L1, RAB4A, TNFRSF13B, WNT7A
Column: bt-30-1-98-supple2.xlsx-KEGG_pathways-Unnamed_155

Genes (14): ACTN3, CBLB, EHD4, F2, GSK3B, IL25, MAP4K4, NDUFC1, OR4D6, P2RX6, PDGFA, PIK3R2, PPAT, PPP3CB
Column: bt-30-1-98-supple2.xlsx-KEGG_pathways-Unnamed_156

Genes (13): CCR1, F2R, FGF22, NDUFB4, NDUFC2, NME7, OR5A1, RAB5A, RPS6KA5, SLC8A2, SOS2, TNFSF15, WNT7B
Column: bt-30-1-98-supple2.xlsx-KEGG_pathways-Unnamed_157

Genes (13): AP2S1, AVPR1A, BRAF, CBL, EPO, GCGR, GSK3A, NDUFS3, NDUFV2, NT5C, OR5D13, PAK3, PDGFB
Column: bt-30-1-98-supple2.xlsx-KEGG_pathways-Unnamed_158

Genes (13): ALLC, AVPR1B, CRHR2, EHD2, IKBKB, IL9R, NDUFS1, OR5A2, PDGFRA, PPP3CA, PRKCB, WNT8A, XCL2
Column: bt-30-1-98-supple2.xlsx-KEGG_pathways-Unnamed_159

Genes (13): APP, CXCL1, HRH2, IL2RA, ITK, NDUFS4, OR2A4, P2RY10, PLA2G4B, POLR1H, RAF1, TMSB4X, WNT8B
Column: bt-30-1-98-supple2.xlsx-KEGG_pathways-Unnamed_160

Genes (12): ADRA1D, BCAR1, CCL1, EHD3, GLRA2, MAP3K11, NDUFB5, NDUFB6, OR52K2, PRKCA, TNF, WNT2
Column: bt-30-1-98-supple2.xlsx-KEGG_pathways-Unnamed_161

Genes (12): ADRA1B, AP2M1, CACNA2D2, CDK5, CTNNA2, CXCL13, CXCR5, NDUFV1, OR4D11, OXTR, PAK1, SHC1
Column: bt-30-1-98-supple2.xlsx-KEGG_pathways-Unnamed_162

Genes (12): ADRA1A, CRK, FAS, FGF23, GLRA1, GNG12, IFNA5, IL1A, NDUFB7, OR52M1, PAK2, SNF8
Column: bt-30-1-98-supple2.xlsx-KEGG_pathways-Unnamed_163

Genes (12): CYC1, EZR, GLP1R, GRPR, IFNA4, MYL9, NDUFS6, OR2A5, PLA2G2F, ROCK2, SRC, WNT3
Column: bt-30-1-98-supple2.xlsx-KEGG_pathways-Unnamed_164

Genes (12): CD38, CHP1, CRKL, DAXX, GLP2R, IFNA2, NDUFB8, OR8K5, RAP1A, RASSF5, RHOA, VPS4B
Column: bt-30-1-98-supple2.xlsx-KEGG_pathways-Unnamed_165

Genes (12): AKT3, CALML6, CDC42, CRHR1, NDUFS5, OR6B3, PIK3R3, PPP3CB, PRKCG, STAM2, TNFRSF6B, WNT5A
Column: bt-30-1-98-supple2.xlsx-KEGG_pathways-Unnamed_166

Genes (11): ACTN2, CHMP2A, GADD45G, GPR50, IFNA1, MYL11, NDUFB9, OR51A7, PTAFR, RAP1B, WNT6
Column: bt-30-1-98-supple2.xlsx-KEGG_pathways-Unnamed_167

Genes (11): ACTN3, CTNNB1, CXCR2, ERBB2, FGF20, GIT1, OR51T1, P2RX4, PPARG, PPP3CA, TIAM2
Column: bt-30-1-98-supple2.xlsx-KEGG_pathways-Unnamed_168

Genes (11): CACNA1H, CCNA1, CXCR1, GRK6, NDUFS2, OR51A4, P2RX5, PF4, RAC2, RELB, SOS2
Column: bt-30-1-98-supple2.xlsx-KEGG_pathways-Unnamed_169

Genes (10): CACNA1G, FGF18, IL9, MAPKAPK5, OR51A2, P2RX1, PAK3, RABEP1, RAC3, TP53
Column: bt-30-1-98-supple2.xlsx-KEGG_pathways-Unnamed_170

Genes (11): CACNA1I, CCL28, CXCL2, GLRB, KDR, MAPK12, NDUFB4, OR8A1, RAF1, STK4, VPS45
Column: bt-30-1-98-supple2.xlsx-KEGG_pathways-Unnamed_171

Genes (11): CXCL3, CYSLTR2, IL7R, MYLK2, NDUFS3, OR51L1, P2RX3, PAK2, RAB11FIP3, RELA, STK36
Column: bt-30-1-98-supple2.xlsx-KEGG_pathways-Unnamed_172

Genes (11): CLTA, CXCL8, FZD10, GNA12, LHCGR, MYL9, NDUFB5, NPY4R, OR5AS1, PF4V1, PPP1CA
Column: bt-30-1-98-supple2.xlsx-KEGG_pathways-Unnamed_173

Genes (11): CCKAR, CLTB, CYC1, FZD5, GRK6, HSPA8, IL12RB1, MAPK3, OR1B1, RHOA, TBXA2R
Column: bt-30-1-98-supple2.xlsx-KEGG_pathways-Unnamed_174

Genes (10): ARHGAP35, BRS3, CLTA, CLTC, HSPB1, IL12B, MYLK3, OR1J1, PIK3CA, PTEN
Column: bt-30-1-98-supple2.xlsx-KEGG_pathways-Unnamed_175

Genes (11): CHMP4C, CLTB, F2RL1, HRH1, IL13, INS, OR10G7, PIK3CB, PIK3R3, PTPRR, RAC1
Column: bt-30-1-98-supple2.xlsx-KEGG_pathways-Unnamed_176

Genes (11): CHP1, CLTC, CXCL9, GRK4, IL12RB2, LAMTOR3, MYL11, OR10G4, SOS1, TAAR1, TCF7L1
Column: bt-30-1-98-supple2.xlsx-KEGG_pathways-Unnamed_177

Genes (11): CALML6, CCKBR, GADD45A, HDAC1, IL11RA, MAPK1, OR5M1, PARD3, PIK3CD, RAC2, RALGDS
Column: bt-30-1-98-supple2.xlsx-KEGG_pathways-Unnamed_178

Genes (10): GRK5, HDAC2, IL12A, MAPK8, MCHR2, NCF1, NGF, OR5M10, PTCH1, WASL
Column: bt-30-1-98-supple2.xlsx-KEGG_pathways-Unnamed_179

Genes (10): ASAP1, CHRM5, DDIT3, EGFR, ELMO1, F2RL2, KDR, MITF, OR6M1, TBPL1
Column: bt-30-1-98-supple2.xlsx-KEGG_pathways-Unnamed_180

Genes (10): CTNNA3, GSK3B, HTT, MAP3K14, NTRK1, NTSR1, OR6X1, RAC3, SHC2, TNFRSF1B
Column: bt-30-1-98-supple2.xlsx-KEGG_pathways-Unnamed_181

Genes (9): EPN1, FOS, IFNA17, MYLK2, NMBR, OR8G5, PPBP, TAOK1, TNR
Column: bt-30-1-98-supple2.xlsx-KEGG_pathways-Unnamed_182

Genes (8): EGF, GRK4, LAMA1, OR12D3, PDGFA, SSH3, TAAR9, TNFRSF1A
Column: bt-30-1-98-supple2.xlsx-KEGG_pathways-Unnamed_183

Genes (8): FGF22, IFNA21, LAMA3, LPAR6, OR5M9, PARD3, PIAS3, PPP1CA
Column: bt-30-1-98-supple2.xlsx-KEGG_pathways-Unnamed_184

Genes (8): GRK5, MAPK3, NKX3-1, OR5B17, P2RY4, PDGFB, TNFRSF18, TNXB
Column: bt-30-1-98-supple2.xlsx-KEGG_pathways-Unnamed_185

Genes (8): ARHGAP35, IFNA6, ITGA3, LAMA2, NLK, OR1L8, P2RY6, PIK3CG
Column: bt-30-1-98-supple2.xlsx-KEGG_pathways-Unnamed_186

Genes (8): APC2, CCR3, INSRR, ITGA6, OR10Q1, PDGFRA, PIK3R1, S1PR1
Column: bt-30-1-98-supple2.xlsx-KEGG_pathways-Unnamed_187

Genes (8): ARPC2, ITGA2, ITGA2B, OR1N2, P2RY11, PRKACA, TNFRSF12A, VAV3
Column: bt-30-1-98-supple2.xlsx-KEGG_pathways-Unnamed_188

Genes (8): CREBBP, FGF19, IFNA7, LPAR1, LYN, OR1N1, PRKACB, SRC
Column: bt-30-1-98-supple2.xlsx-KEGG_pathways-Unnamed_189

Genes (8): CCR4, COL4A6, ITGA1, OR8J1, PAK1, PIK3R2, RAC1, S1PR3
Column: bt-30-1-98-supple2.xlsx-KEGG_pathways-Unnamed_190

Genes (7): IFNA8, OR51V1, PDGFRB, PIK3CA, PRKACG, RXFP2, SOS1
Column: bt-30-1-98-supple2.xlsx-KEGG_pathways-Unnamed_191

Genes (7): CCR5, CRK, EDNRA, MAPK1, MMP2, OR1S2, PIK3CB
Column: bt-30-1-98-supple2.xlsx-KEGG_pathways-Unnamed_192

Genes (7): BRCA2, CDC25B, GSN, HTR1D, IFNA10, OR1S1, PIK3CD
Column: bt-30-1-98-supple2.xlsx-KEGG_pathways-Unnamed_193

Genes (7): CCR6, COL4A1, CRKL, EGFR, OR9Q1, P2RY1, SHC2
Column: bt-30-1-98-supple2.xlsx-KEGG_pathways-Unnamed_194

Genes (7): COL6A6, EGF, HTR1B, IFNA13, MAP3K13, MMP1, OR8U3
Column: bt-30-1-98-supple2.xlsx-KEGG_pathways-Unnamed_195

Genes (7): BRAF, CCR7, MYLK3, OR9Q2, P2RX7, PLA2G2D, SSH1
Column: bt-30-1-98-supple2.xlsx-KEGG_pathways-Unnamed_196

Genes (7): CDC42, COL4A2, FYN, HTR1E, IFNA14, NCKAP1L, OR8B12
Column: bt-30-1-98-supple2.xlsx-KEGG_pathways-Unnamed_197

Genes (7): CCR8, CTSG, MMP9, OR8K3, PIK3CG, RASGRP1, RRAS
Column: bt-30-1-98-supple2.xlsx-KEGG_pathways-Unnamed_198

Genes (7): ARAF, CACNA2D1, IFNA16, MLH1, OR8K1, P2RY2, PIK3R1
Column: bt-30-1-98-supple2.xlsx-KEGG_pathways-Unnamed_199

Genes (7): CACNB1, COL4A4, GNG12, HTR1A, IL26, OR6T1, PIK3R2
Column: bt-30-1-98-supple2.xlsx-KEGG_pathways-Unnamed_200

Genes (6): CXCL16, GZMA, MRAS, OR10S1, SPI1, SRF
Column: bt-30-1-98-supple2.xlsx-KEGG_pathways-Unnamed_201

Genes (6): CACNB2, EDNRB, IKBKB, IL10, ITGA6, OR1K1
Column: bt-30-1-98-supple2.xlsx-KEGG_pathways-Unnamed_202

Genes (6): CHRM1, DIAPH2, EDA2R, MDM2, OR4D5, SOS2
Column: bt-30-1-98-supple2.xlsx-KEGG_pathways-Unnamed_203

Genes (6): ARNT2, CACNB3, CHRNA10, IL10RA, ITGA2, OR2A2
Column: bt-30-1-98-supple2.xlsx-KEGG_pathways-Unnamed_204

Genes (6): CACNB4, CHRM2, IL10RB, ITGA1, ITGAV, OR8H2
Column: bt-30-1-98-supple2.xlsx-KEGG_pathways-Unnamed_205

Genes (6): CHRM4, CHUK, EPOR, ITGB1, OR8H3, TIAM2
Column: bt-30-1-98-supple2.xlsx-KEGG_pathways-Unnamed_206

Genes (6): AKT3, CACNG1, CHRM3, IL11, OR10G9, PIK3CA
Column: bt-30-1-98-supple2.xlsx-KEGG_pathways-Unnamed_207

Genes (6): EGLN2, IL3RA, LTB4R2, OR5T1, PIK3CB, PRKCB
Column: bt-30-1-98-supple2.xlsx-KEGG_pathways-Unnamed_208

Genes (6): DAPK3, IL3, OR5T3, PIK3CD, RAF1, TAAR8
Column: bt-30-1-98-supple2.xlsx-KEGG_pathways-Unnamed_209

Genes (6): ARHGEF1, CNR2, EGLN3, IL2RG, OR5T2, PRKCA
Column: bt-30-1-98-supple2.xlsx-KEGG_pathways-Unnamed_210

Genes (6): CNR1, DAPK1, EGFR, MYLK3, OR56A4, TNF
Column: bt-30-1-98-supple2.xlsx-KEGG_pathways-Unnamed_211

Genes (6): CYSLTR1, IL2RB, OR5B21, PAK2, PIAS1, PIK3CG
Column: bt-30-1-98-supple2.xlsx-KEGG_pathways-Unnamed_212

Genes (6): CALCR, CCR1, FGF20, MKNK1, OR56A1, PIK3R1
Column: bt-30-1-98-supple2.xlsx-KEGG_pathways-Unnamed_213

Genes (6): GNRHR, OR8H1, PIK3R2, PLA2G3, RELA, XCL2
Column: bt-30-1-98-supple2.xlsx-KEGG_pathways-Unnamed_214

Genes (5): APPL1, GABBR2, IFNGR2, OR51F1, PRKCG
Column: bt-30-1-98-supple2.xlsx-KEGG_pathways-Unnamed_215

Genes (5): EGF, FH, OR10G8, PTPN7, TAAR5
Column: bt-30-1-98-supple2.xlsx-KEGG_pathways-Unnamed_216

Genes (5): CALML6, CCL1, LPAR2, RAPGEF2, VEGFA
Column: bt-30-1-98-supple2.xlsx-KEGG_pathways-Unnamed_217

Genes (5): HSP90AA1, HSPA1L, OR52N1, TNFRSF10A, VIPR2
Column: bt-30-1-98-supple2.xlsx-KEGG_pathways-Unnamed_218

Genes (5): CACNA1A, IFNG, OR5M8, VEGFC, VIPR1
Column: bt-30-1-98-supple2.xlsx-KEGG_pathways-Unnamed_219

Genes (5): GPR156, HSPA1B, IFNGR1, OR5M3, VEGFB
Column: bt-30-1-98-supple2.xlsx-KEGG_pathways-Unnamed_220

Genes (5): OR5M11, RAC2, TAAR2, TNFRSF10D, WNT5B
Column: bt-30-1-98-supple2.xlsx-KEGG_pathways-Unnamed_221

Genes (5): CCND1, GRM4, HSPA2, IFNB1, OR5K2
Column: bt-30-1-98-supple2.xlsx-KEGG_pathways-Unnamed_222

Genes (5): CACNA1D, GRM5, OR51B4, TNFRSF11A, TRAF4
Column: bt-30-1-98-supple2.xlsx-KEGG_pathways-Unnamed_223

Genes (5): BCL2, CACNA1E, GRM2, OR13D1, TNFRSF10B
Column: bt-30-1-98-supple2.xlsx-KEGG_pathways-Unnamed_224

Genes (5): IFNAR1, KISS1R, OR52A5, PDGFA, RAC3
Column: bt-30-1-98-supple2.xlsx-KEGG_pathways-Unnamed_225

Genes (5): CACNA1B, FGF22, GRM3, OR51M1, TNFRSF10C
Column: bt-30-1-98-supple2.xlsx-KEGG_pathways-Unnamed_226

Genes (5): GRM8, HSPA1A, IFNAR2, OR4D9, PDGFB
Column: bt-30-1-98-supple2.xlsx-KEGG_pathways-Unnamed_227

Genes (5): BCL2L1, CHRNG, IL1RAP, OR51B6, PLA2G12B
Column: bt-30-1-98-supple2.xlsx-KEGG_pathways-Unnamed_228

Genes (5): CACNA1C, CHRNE, IL1B, OR4D10, PDGFRA
Column: bt-30-1-98-supple2.xlsx-KEGG_pathways-Unnamed_229

Genes (5): AMHR2, DUSP8, GRM6, MSH2, OR5AN1
Column: bt-30-1-98-supple2.xlsx-KEGG_pathways-Unnamed_230

Genes (5): AMH, CACNA1S, HRH3, OR51G2, VEGFD
Column: bt-30-1-98-supple2.xlsx-KEGG_pathways-Unnamed_232

Genes (5): GRM7, IL2RA, MAP4K1, OR5AR1, RALBP1
Column: bt-30-1-98-supple2.xlsx-KEGG_pathways-Unnamed_233

Genes (5): GRM1, HSP90AB1, IL20RB, OR2AE1, TNFRSF1A
Column: bt-30-1-98-supple2.xlsx-KEGG_pathways-Unnamed_234

Genes (5): CHRNA9, DUSP9, IL21, MSH3, OR51E2
Column: bt-30-1-98-supple2.xlsx-KEGG_pathways-Unnamed_235

Genes (5): CRK, F2RL3, OR4F16, PPM1A, TNFSF18
Column: bt-30-1-98-supple2.xlsx-KEGG_pathways-Unnamed_236

Genes (5): CHRNA6, CYCS, IL2, OR51Q1, PPM1B
Column: bt-30-1-98-supple2.xlsx-KEGG_pathways-Unnamed_237

Genes (5): CHRNA5, CRKL, IL20RA, MAPK3, OR51G1
Column: bt-30-1-98-supple2.xlsx-KEGG_pathways-Unnamed_238

Genes (5): BMPR2, CCNE1, GRIK5, OR2Z1, RPS6KA4
Column: bt-30-1-98-supple2.xlsx-KEGG_pathways-Unnamed_239

Genes (5): BMPR1A, CACNA2D4, CHRNA4, DCC, OR51I1
Column: bt-30-1-98-supple2.xlsx-KEGG_pathways-Unnamed_240

Genes (5): CDC42, GRIN1, HSPA6, IL6R, OR51I2
Column: bt-30-1-98-supple2.xlsx-KEGG_pathways-Unnamed_241

Genes (5): BMPR1B, CDH1, GRIN2A, MAPK7, OR52D1
Column: bt-30-1-98-supple2.xlsx-KEGG_pathways-Unnamed_242

Genes (5): CHRNA7, CRLF2, FGF19, OR52H1, SOS2
Column: bt-30-1-98-supple2.xlsx-KEGG_pathways-Unnamed_243

Genes (5): E2F1, GRIN2B, IL6ST, OR5V1, RAC1
Column: bt-30-1-98-supple2.xlsx-KEGG_pathways-Unnamed_244

Genes (5): CHRNA1, CHUK, IFNK, OR2B2, SOS1
Column: bt-30-1-98-supple2.xlsx-KEGG_pathways-Unnamed_245

Genes (5): CLCA1, GRIN2C, IL7, MAPK1, ZBTB16
Column: bt-30-1-98-supple2.xlsx-KEGG_pathways-Unnamed_246

Genes (5): CHRM5, DUSP14, OR1I1, PF4, RAF1
Column: bt-30-1-98-supple2.xlsx-KEGG_pathways-Unnamed_247

Genes (5): CXCL2, GRIN2D, MAP4K2, OR52E4, PRKCB
Column: bt-30-1-98-supple2.xlsx-KEGG_pathways-Unnamed_248

Genes (5): CHRNA3, CXCL3, MAPK8, PRKCA, PRKX
Column: bt-30-1-98-supple2.xlsx-KEGG_pathways-Unnamed_249

Genes (5): BMP2, CHRNA2, EGFR, OR52N2, SLC2A1
Column: bt-30-1-98-supple2.xlsx-KEGG_pathways-Unnamed_250

Genes (5): CEBPA, MAPKAPK2, NR3C1, OR52E6, PF4V1
Column: bt-30-1-98-supple2.xlsx-KEGG_pathways-Unnamed_251

Genes (5): BMP7, EGF, FADD, OR52N5, S1PR2
Column: bt-30-1-98-supple2.xlsx-KEGG_pathways-Unnamed_252

Genes (5): IFNL3, LTB4R, OR2J3, RHOA, RRAS
Column: bt-30-1-98-supple2.xlsx-KEGG_pathways-Unnamed_253

Genes (5): GRIK4, IFNL1, OR2B3, RAD51, TAOK3
Column: bt-30-1-98-supple2.xlsx-KEGG_pathways-Unnamed_254

Genes (5): ELOC, GNG12, OR52N4, P2RY8, TNFRSF21
Column: bt-30-1-98-supple2.xlsx-KEGG_pathways-Unnamed_255

Genes (5): CHRNB2, ELOB, IFNL2, IL1B, OR52E8
Column: bt-30-1-98-supple2.xlsx-KEGG_pathways-Unnamed_257

Genes (5): CHRNB3, CXCL8, FASLG, MRAS, OR9G1
Column: bt-30-1-98-supple2.xlsx-KEGG_pathways-Unnamed_258

Genes (5): CHRNB4, IFNW1, NTF3, OR13J1, RAC2
Column: bt-30-1-98-supple2.xlsx-KEGG_pathways-Unnamed_259

Genes (5): DVL3, IL1R1, OR8J3, P2RX2, PPBP
Column: bt-30-1-98-supple2.xlsx-KEGG_pathways-Unnamed_260

Genes (5): ERBB2, OR5B12, S1PR4, TP53, TSLP
Column: bt-30-1-98-supple2.xlsx-KEGG_pathways-Unnamed_261

Genes (5): DVL2, FAS, IL4, OR56A3, P2RY13
Column: bt-30-1-98-supple2.xlsx-KEGG_pathways-Unnamed_262

Genes (5): BID, IL4R, NR4A1, OR56A5, SCTR
Column: bt-30-1-98-supple2.xlsx-KEGG_pathways-Unnamed_263

Genes (5): IL5, OR51B2, P2RX6, PLA2G2C, TGFA
Column: bt-30-1-98-supple2.xlsx-KEGG_pathways-Unnamed_264

Genes (5): FASLG, IL5RA, OR5AK2, P2RY14, RAC3
Column: bt-30-1-98-supple2.xlsx-KEGG_pathways-Unnamed_265

Genes (5): IL6, NPFFR1, NTRK2, OR52L1, RXRB
Column: bt-30-1-98-supple2.xlsx-KEGG_pathways-Unnamed_266

Paper: PMC8724844 (part 6 of 138)
